Source: Rummagene, which extracts columns of genes from supplementary tables. Genes are given as human symbols even where the study used another organism, and not in the table's order.

Genes (11): ATM, BRCA1, BRIP1, CHEK2, FANCM, MSH6, MUTYH, PALB2, RAD51C, RAD51D, SLX4
Column: DataSheet_1.pdf-25-Unnamed_1

Genes (9): ATM, BRCA1, BRCA2, BRIP1, CHEK2, FANCM, NBN, PALB2, RAD51D
Column: DataSheet_1.pdf-26-Unnamed_0; DataSheet_1.pdf-27-Unnamed_0

Genes (11): BRCA1, BRCA2, BRIP1, FANCM, MSH6, MUTYH, NBN, PALB2, PMS2, RAD51D, TP53
Column: DataSheet_1.pdf-28-Unnamed_1

Paper: PMC11228612
